Paper: PMC10913318
Gene lists read by software from the paper's tables and supplementary files (Rummagene). Names were converted to human gene symbols, whatever the organism studied; row order is not kept.

Column: 12974_2024_Article_3055.nxml-Table_1-Pattern_Recognition_receptors
Genes (9): NLRP3, TLR1, TLR10, TLR2, TLR3, TLR4, TLR5, TLR6, TLR9
